Paper: PMC10723278 (part 1 of 2)
Gene lists read by software from the paper's tables and supplementary files (Rummagene). Names were converted to human gene symbols, whatever the organism studied; row order is not kept.

Column: media-1.xlsx-DEGsUP-AD-PSX-DKO-Unnamed_0
Caption: were much fewer than those observed in K14Cre+Tfap2afl/fl mice (Figures 4A, 4B, and S4A; **Table S1**)  Table S1:RNA-seq data of experimental mouse groups
Genes (67): AKR1B10, ALDOA, ANKRD37, BHLHE40, BNIP3, CAPN2, CHCHD10, CKS2, CLEC7A, CSTB, CTSC, DSC2, EHF, EIF4EBP1, FABP5, FAM162A, FSCN1, GAPDH, GJB2, GJB6, GPX2, GSTP1, H2AC6, H2AX, HIF1A, HK2, IFITM1, IFITM3, KLK10, KRT16, KRT17, KRT6A, KRT6B, LDHA, MCUB, MKKS, NDUFC1, PGAM1, PGK1, PGM2, PHGDH, PHLDA1, PHLDA2, PKM, PPIA, PPIC, PPIF, PRELID1, PSMB10, RCC1, S100A8, S100A9, SERINC2, SHMT2, SLC25A5, SLPI, SPRR1B, SPRR2E, TGFB1, TMSB10, TPI1, TSPO, TYMP, UPP1, UQCRQ, VEGFA, VSNL1

Column: media-1.xlsx-DEGsUP-AD-PSX-DKO-Unnamed_7
Caption: were much fewer than those observed in K14Cre+Tfap2afl/fl mice (Figures 4A, 4B, and S4A; **Table S1**)  Table S1:RNA-seq data of experimental mouse groups
Genes (36): ABRACL, AHCY, ATP1B1, C1QBP, CIAO2A, CYC1, DNAJC15, ELF3, GK, GOT2, GSTA4, H2AC8, H2BC11, H3C10, HMGB3, ICAM1, LCN2, LSM4, MGST1, MGST2, NDUFB6, NME1, PGD, PLBD1, PLEKHB2, PLSCR1, RBP1, RSAD2, SDHD, SGK1, SOCS1, SOX7, SPRR2D, TIMCC, TNFSF9, TPD52L1

Column: media-1.xlsx-DEGsUP-AD-PSX-DKO-Unnamed_13
Caption: were much fewer than those observed in K14Cre+Tfap2afl/fl mice (Figures 4A, 4B, and S4A; **Table S1**)  Table S1:RNA-seq data of experimental mouse groups
Genes (26): ACP5, AGPAT2, ANXA3, BAK1, BDH1, CACNB4, CEBPD, COXFA4L2, DEGS2, DSG3, DUOX1, EGLN1, ENO1, GSTO1, H2AZ1, H2BC12, MTHFD2, NUCB2, RAB31, SERPINE1, SMPDL3A, TGFA, TIMP1, TMEM45B, TNFSF10, TUBB6

Column: media-1.xlsx-DEGsUP-AD-PSX-DKO-Unnamed_19
Caption: were much fewer than those observed in K14Cre+Tfap2afl/fl mice (Figures 4A, 4B, and S4A; **Table S1**)  Table S1:RNA-seq data of experimental mouse groups
Genes (354): ABLIM1, ACTG1, ADRM1, AGTRAP, AK1, ALDH3B2, ALKBH7, ANAPC11, ANGPTL4, AP2S1, APOBEC3A, APRT, ARF5, ARMC10, ARPC3, ARPC5L, ATOX1, ATP5F1C, ATP5F1D, ATP5F1E, ATP5MC2, ATP5MC3, ATP5ME, ATP5MF, ATP5MG, ATP5MJ, ATP5MK, ATP5PB, ATP5PD, ATP5PF, ATP6V0B, ATP6V0C, ATP6V0D1, ATP6V1B2, ATP6V1F, ATP6V1G1, AURKAIP1, BCKDHA, BLOC1S2, BLVRB, BRK1, CALML3, CALR, CARHSP1, CBR1, CD24, CD47, CD68, CD74, CDK2AP2, CDKN1A, CDKN2B, CEBPB, CERS3, CHCHD2, CHURC1, CIMAP1B, CITED2, CLCA2, CLIC4, CNFN, CNKSR3, CNN2, CNN3, COMTD1, COPE, COPS9, COQ4, COX16, COX17, COX5A, COX5B, COX6A1, COX6B1, COX6C, COX7A2, COX7B, COX8A, COXFA4, CRABP2, CRYAB, CSRP1, CST3, CSTA, CTSB, CTSL, DAD1, DBI, DBNDD2, DDIT3, DDIT4, DDOST, DEFB1, DNAJB1, DUSP1, DUSP2, DYNLL1, DYNLT1, EBPL, EEF1G, ELOB, ELOVL1, EMD, EPN1, ERO1A, ETHE1, FAM25A, FIS1, FKBP1A, FTL, GABARAP, GADD45GIP1, GET4, GGCT, GGH, GID8, GNB2, GNG5, GPI, GPRC5A, GRHL3, GRN, GRPEL2, H1-0, H1-2, H1-4, H2AC19, H2AC25, H2AJ, H3-3B, HEBP2, HERPUD1, HM13, HMOX2, HSBP1, HSP90B1, HSPA1A, HSPA5, HSPA6, HSPA8, HSPB1, ID3, IDH2, IER3IP1, IFI27, IFI6, IGFL1, IMP3, IRF7, IVL, JOSD2, KDELR1, KLF11, KLK8, KRT10, KRT6C, KRTCAP2, KRTDAP, LAD1, LAMTOR2, LGALS3BP, LGALS7B, LMAN1, LSM7, LTBP3, LY6D, LY6E, LYPLA1, MAFB, MANF, MARCKSL1, MCUR1, MED8, METTL26, MICOS10, MIEN1, MIF, MKNK2, MPHOSPH6, MRPL34, MRPL41, MRPL52, MRPS21, MRPS24, MRPS34, MT-ATP8, MTCH2, MTLN, MXD1, MYDGF, MYL6, NAA10, NAPA, NAPRT, NDRG4, NDUFA1, NDUFA12, NDUFA13, NDUFA3, NDUFA6, NDUFAB1, NDUFB1, NDUFB2, NDUFB3, NDUFB4, NDUFB7, NDUFB9, NDUFS6, NDUFS7, NDUFS8, NEDD8, NGRN, NME2, NOP10, NRARP, NT5C, NUDT22, NUDT8, NUPR1, OAS1, OST4, OSTC, OTUB1, P4HB, PAM16, PDCD5, PDIA6, PDZK1IP1, PET100, PFN1, PGF, PGLS, PKP3, PLIN2, PLSCR3, PNP, POLD4, POLR2I, POLR2L, PPDPF, PPIB, PPP1CA, PRR13, PRSS8, PSMA6, PSME1, PTGR1, PTMS, PYCARD, PYGL, RAB11A, RAB24, RAB25, RAB38, RAB5IF, RABAC1, RAC1, RASD1, RER1, REXO2, RGS14, RHCG, RHOA, RHOB, RNASEK, RNF181, ROMO1, RPL17, RPL22L1, RPL28, RPL36, RPL39, RPLP0, RPP21, RPS21, RPS28, RPS4Y1, RTL8C, S100A11, S100A14, S100A16, S100A2, S100A6, S100A7, S100P, SBSN, SDF2L1, SEC11C, SEC61B, SEC61G, SEM1, SERF2, SERP1, SERPINB1, SERPINB13, SERPINB3, SERPINB4, SH3BGRL3, SIVA1, SLC39A6, SLIRP, SOX15, SPRR1A, SPRR2A, SRA1, SRSF9, SSNA1, SSR3, SSR4, STMN1, STMP1, SUB1, SULT2B1, TALDO1, TCEAL9, TGM1, TIMM8B, TKT, TM4SF1, TMA7, TMED10, TMED9, TMEM147, TMEM256, TMEM258, TMEM45A, TMEM79, TOLLIP, TOMM5, TPBG, TRAPPC1, TRAPPC5, TRIB3, TRMT112, TUBA4A, TWF1, TXNDC17, UBE2L6, UBE2V1, UBL5, UQCR10, UQCR11, UQCRC1, UQCRH, VAMP8, WDR83OS, YBX1, YWHAH, YWHAQ, ZDHHC18, ZFAND2A, ZNF385A, ZNG1B, ZNG1E

Column: media-1.xlsx-DEGsUP-AD-PSX-DKO-Unnamed_25
Caption: were much fewer than those observed in K14Cre+Tfap2afl/fl mice (Figures 4A, 4B, and S4A; **Table S1**)  Table S1:RNA-seq data of experimental mouse groups
Genes (199): A2ML1, ACOX1, ACSS2, ADGRG1, AK2, ALDH2, ARL4D, ASPG, ATP5F1B, ATP5IF1, ATP5MC1, BAG3, BEX3, BOLA3, CACYBP, CALM3, CARD18, CBR3, CCL20, CCT4, CD82, CDC42EP3, CDKN1B, CENPX, CFL1, CHCHD5, CHI3L1, CISD3, COA3, COX14, COX4I1, COX7C, CREG1, CXCL8, CXCR4, CYB5A, CYB5R2, CYSRT1, DAPL1, DCXR, DEFB4A, DNAJB4, DNAJC19, DNASE1L3, DNPH1, DPH3, DUSP23, EIF3K, EPHX3, F12, FDFT1, FDPS, FXYD3, GADD45G, GBE1, GFUS, GINS3, GM2A, GPX3, GSTK1, GTF2H5, GTF3C6, H2BC18, HBEGF, HES2, HMGN2, HOXB2, HSD17B10, HSP90AA1, HSPA1B, HSPA2, HSPE1, HSPH1, IDI1, IFI27L2, IFI44, IL36G, INSIG1, ISG15, ISOC2, JUNB, KCNK7, KYNU, LAGE3, LDHB, LEPROTL1, LGALS7, LIPG, LRATD1, LTF, MDH2, MED29, MFSD11, MID1IP1, MPZL1, MRPL13, MRPL16, MRPL17, MRPL20, MRPL38, MRPL4, MRPL51, MRPL57, MRPS12, MRPS15, MRPS16, MSMO1, MUCL1, MX1, MYCBP, MYO1E, NAA38, NAXE, NBEAL1, NDUFA2, NDUFA7, NDUFAF3, NDUFAF8, NDUFB10, NDUFB11, NDUFS3, NDUFS5, NDUFV1, NDUFV3, NEU1, NFKBIZ, NHP2, NLRC5, NMU, NSG1, NUDT4, PAXX, PCP4L1, PHB2, PI3, PLAT, PLGRKT, PLTP, POLB, POLR2E, POLR2G, POMZP3, PON2, PRDX1, PRDX2, PRDX5, PSENEN, PSMB3, PTRHD1, RABGGTB, RANBP1, RBM3, REEP5, RHOV, RPL26L1, RPS26, RSU1, RTL8A, RUVBL2, S100A12, S100A7A, SAA1, SAT2, SC5D, SCD, SERPINH1, SLC25A39, SLC39A4, SMAGP, SNRPA, SNRPD2, SNRPD3, SNRPF, SPCS1, SPTSSA, SS18L2, SSBP1, STAT1, SUCLG1, TCN1, TECR, TIMM10, TIMM13, TINCR, TMEM141, TMEM160, TOMM40, TRAPPC2L, TRIM7, TXN2, UBB, UBE2E2, UQCC3, UQCRB, VCP, VPS28, WSB1, XBP1, YIF1B

Column: media-1.xlsx-DEGsUP-AD-PSX-DKO-Unnamed_30
Caption: were much fewer than those observed in K14Cre+Tfap2afl/fl mice (Figures 4A, 4B, and S4A; **Table S1**)  Table S1:RNA-seq data of experimental mouse groups
Genes (262): ADIPOR1, ADIRF, ANO6, ANXA5, ANXA8L1, AP3S1, ARF4, ARL8B, ARPC1B, ATP6V0E1, AZI2, B3GNT2, BAX, BCAP31, BCKDK, BNIP3L, BTF3L4, BZW1, CA2, CA9, CALM1, CALML5, CAMTA1, CANX, CASP14, CCDC124, CD59, CD99, CDH3, CDKN2A, CEBPG, CHIC2, CIAO2B, CIB1, CISD2, CLDN4, CLINT1, CLTA, CLTB, CMC2, CMPK1, CNIH1, CNIH4, CNPPD1, COG3, CORO1B, CSRP2, CTNNBIP1, DDX3Y, DERL2, DGUOK, DHRS1, DHRS7, DSG1, DUSP14, EDN2, EEIG1, EIF1AY, EIF6, ELL2, ELOC, EMC6, ENO2, EPHB3, ERP44, ESRP1, FAAP20, FAM110A, FBLIM1, FEM1C, FKBP2, FLNB, FTH1, FXYD5, GABARAPL2, GATB, GFPT1, GJB5, GLUD1, GOLGA2, GPX4, GRHL1, GUK1, H1-10, HEPHL1, HERC4, HES1, HIGD1A, HLA-DRA, HLA-DRB1, HRAS, HSBP1L1, IFITM2, IFNGR2, IL1R2, JUP, KCNK6, KDELR2, KRT2, KTN1, LAMP1, LAMTOR3, LDAF1, LOC102724594, LTBR, LYPD3, MAF, MAP1LC3B, MAP7D1, MBOAT2, MEA1, MEAF6, MED10, METTL9, MGAT1, MLF2, MLX, MPG, MRPL27, MRPL36, MRPS6, MYH9, MYL12A, MYL12B, NBPF26, NECTIN1, NELL2, NENF, NHERF1, NPTN, NRBF2, NUCB1, NUDT21, NUP50, OAZ1, OVCA2, PCBP2, PCGF1, PDCD10, PDCD6, PDIA4, PFKFB3, PHLDA3, PIM3, PLA2G3, PLEKHJ1, POLR1D, PPARD, PPP4C, PRDM1, PRSS22, PRSS3, PRSS53, PSMD9, PTPN12, QSOX1, RAB10, RAB18, RAB1B, RAB6A, RABIF, RALA, RALGPS2, RASSF7, RBCK1, RBM4, RBX1, RESF1, RHOC, RHOD, RHOG, RNASE7, RNF141, RNF145, RNF149, RNF19A, RNH1, RPL18A, RPL36AL, RPN1, RRAS2, S100A10, SACK1D, SDC1, SDCBP2, SDF4, SEC11A, SEC13, SEC14L1, SEC61A1, SEL1L, SELENOH, SELENOS, SELENOT, SERTAD1, SERTAD3, SESN2, SFN, SLC2A1, SLC38A2, SLC50A1, SLC6A8, SLC75A1, SLCO4A1, SMAP1, SMIM12, SMS, SNRPG, SNX3, SOX9, SPCS2, SPCS3, SPINT2, SREBF1, SSR1, SSR2, STAP2, STARD10, STX3, SUMO2, SURF4, SYNGR2, SYNJ2, TCEA1, TFAP2A, THOC3, TMC8, TMED2, TMED5, TMEM165, TMEM167A, TMEM208, TMEM40, TMEM50A, TMEM54, TMEM91, TMPRSS4, TMUB1, TPD52, TPD52L2, TPGS1, TPM3, TRAM1, TRAPPC3, TRIB1, TUBA1C, TUBB, TVP23B, TXN, UBE2I, UBE2J1, UFM1, UGCG, UTY, VDAC1, VDAC2, WASL, WDR45B, YKT6, ZNF581, ZNHIT1, ZYX

Column: media-1.xlsx-DEGsUP-AD-PSX-DKO-Unnamed_35
Caption: were much fewer than those observed in K14Cre+Tfap2afl/fl mice (Figures 4A, 4B, and S4A; **Table S1**)  Table S1:RNA-seq data of experimental mouse groups
Genes (935): AADAC, ABCB8, ABCC3, ABCG2, ACAT2, ACOD1, ACOT4, ACOT7, ACOXL, ACSS1, ACTA2, ADA, ADAM12, ADAMTS2, ADAMTS5, ADGRB1, ADGRF1, ADGRG5, ADGRG7, ADH7, ADM2, ADPRM, AFAP1, AFAP1L1, AIM2, AK4, AKNAD1, ALAS1, ALDH1A3, ALDH1L1, ALDH1L2, ALDH3B1, ALDH5A1, ALG8, ALPK1, AMMECR1, ANKK1, ANKLE1, ANKRD33B, ANKRD49, ANTXRL, AP1S2, AP5S1, APIP, APOBEC1, AQP3, ARHGAP11A, ARL14EP, ARTN, ASF1B, ASNS, ASPM, ASS1, ATIC, ATP11B, ATP12A, ATP13A4, ATP13A5, ATP1A1, ATP5MC3, ATP5PF, ATP5PO, AURKA, AURKB, B3GNT3, B3GNT7, B4GALNT1, BARD1, BASP1, BCL2L15, BCL3, BDKRB2, BFSP1, BIRC3, BIRC5, BLK, BLM, BLMH, BMP7, BRCA1, BRCA2, BTBD19, BUB1, BUB1B, C3, C5AR1, CABP1, CACNA1G, CAPG, CAPN13, CAPNS1, CARMIL2, CASP1, CASP12, CASP4, CASP6, CASQ2, CCDC14, CCDC34, CCDC43, CCDC68, CCDC71L, CCL11, CCL2, CCL22, CCL3, CCL4, CCL8, CCNA2, CCNB1, CCNB1IP1, CCNB2, CCNE1, CCNF, CCR1, CCR5, CCR6, CD101, CD14, CD163L1, CD274, CD276, CD300LF, CD33, CD36, CD44, CD80, CDC20, CDC25C, CDCA2, CDCA3, CDCA5, CDCA8, CDHR1, CDK1, CDK5R1, CDKN3, CDT1, CEACAM1, CEMIP, CENPA, CENPE, CENPF, CENPH, CENPK, CENPL, CENPM, CENPN, CENPV, CENPW, CEP128, CEP19, CEP55, CFAP54, CFAP69, CGREF1, CHAF1A, CHAF1B, CHCHD1, CHEK1, CHEK2, CHTF18, CIMAP1C, CIT, CKAP2, CKAP4, CKS1B, CLEC11A, CLEC4D, CLEC4E, CLMP, CLSPN, CNP, CNTFR, CNTLN, CNTN2, COL5A3, COL8A1, COQ7, CORO2A, COTL1, CP, CPE, CPNE2, CPOX, CPPED1, CPQ, CRMP1, CSF1, CSF2RB, CSF3R, CSRNP3, CTSZ, CXCL1, CXCL16, CXCL2, CXCL3, CXCR2, CYB5B, CYBA, CYCS, CYP7B1, CYTH4, DBF4, DCLRE1B, DCTD, DDIAS, DDX52, DEGS1, DEPDC1, DEPDC1B, DGLUCY, DHFR, DHRS13, DHRS9, DLGAP5, DMBT1, DNAH10, DNASE2B, DNMT3L, DPY19L1, DRAM1, DSCC1, DSN1, DTL, DUOX2, DUOXA1, ECE2, ECSCR, ECT2, EDNRA, EEPD1, EFEMP2, EGFL7, EGLN3, EID2, EIF4E3, ELF5, ELK3, ELOVL3, EME1, EMILIN2, ENAH, ENDOU, ENPP4, ENTPD7, EPB41L3, EPHB2, EPOP, ERCC6L, ERI2, ERICH3, ERO1A, ESCO2, ESR1, ETV4, EXO1, EXO5, FABP7, FAM13A, FAM167A, FAM20A, FAM217B, FAM3B, FAM3C, FAM3D, FANCA, FANCD2, FANCI, FASTKD2, FAXC, FBLN1, FBN2, FBXO17, FBXO48, FBXO5, FCGR2B, FDXACB1, FEN1, FETUB, FGD6, FGF1, FGGY, FGL2, FGR, FHL2, FHL3, FIGNL1, FLOT2, FLT1, FMNL2, FOLR1, FOXM1, FPR2, FUOM, FYB2, GALNS, GALNT6, GAS1, GAS2, GBP2, GBP5, GBP7, GCH1, GDA, GDPD1, GEMIN6, GEN1, GGACT, GINS1, GJA1, GJB1, GLIPR1, GLIPR2, GLIS1, GLIS2, GLS2, GLUL, GMNN, GNB5, GOLM2, GORAB, GPD2, GPR132, GPR179, GPR27, GPR35, GPR39, GPRC5B, GPX1, GRIP2, GSAP, GSDMC, GSDMD, GSTA3, GTSE1, GYS1, H1-1, H1-3, H1-5, H2AC11, H2AC12, H2AC15, H2AC4, H2AC7, H2BC13, H3C1, H3C11, H3C2, H3C3, H3C4, H3C7, H3C8, H6PD, HAS2, HAS3, HASPIN, HAUS4, HAUS5, HAUS6, HAUS8, HDC, HDDC2, HELLS, HELZ2, HGFAC, HILPDA, HIP1, HIRIP3, HMMR, HPGD, HPN, HPRT1, HRH1, HS3ST1, HSD17B2, HSPA4L, HTR1B, HUNK, IBTK, ICOS, ICOSLG, IDE, IDH3A, IDS, IER5L, IFITM5, IFNAR2, IGF2BP2, IGFBP2, IGFBP7, IGFL3, IGSF3, IGSF9B, IKZF3, IL10RB, IL13RA2, IL17A, IL17F, IL18RAP, IL19, IL1B, IL1RN, IL21R, IL23R, IL27RA, IL2RA, IL33, IL36A, IL36B, IL36G, IL3RA, IL4R, IL7, IMMP2L, IMPDH1, INCENP, INHBB, INKA1, IRF1, IRGM, ISYNA1, ITGA5, ITGA7, ITPR1, JAK3, JPH1, JPT2, KBTBD11, KBTBD6, KBTBD8, KCNA3, KCNC4, KCNH1, KCNK1, KCNK4, KCNK5, KCNMB4, KCNN2, KCNN4, KCNS3, KCNV1, KCTD14, KDELR3, KDM8, KIF11, KIF14, KIF15, KIF17, KIF18A, KIF18B, KIF1A, KIF20A, KIF20B, KIF22, KIF26B, KIF2C, KIF5C, KLF10, KLF7, KLHDC8B, KLK13, KLK6, KNL1, KNSTRN, KNTC1, KPNA2, KRT14, KRT222, KRT8, KSR1, LACTB2, LAMA4, LANCL3, LARP7, LBHD1, LCE3D, LCE3E, LDHD, LEKR1, LETM1, LGI2, LIF, LIG1, LIN7A, LIN9, LOXHD1, LPCAT1, LPGAT1, LPL, LPO, LRFN3, LRP8, LRR1, LRRC32, LRRC49, LRRC66, LRRC8D, LRRFIP1, LSAMP, LTB, LY6S, LY96, LYVE1, MAB21L3, MAD2L1, MAGI2, MAL2, MAP3K21, MAPK6, MARCKS, MASTL, MCAT, MCM10, MCM2, MCM3, MCM4, MCM5, MCM6, MCM7, MCTP1, MDFI, MEDAG, MEFV, MELK, METTL18, MGARP, MGAT4B, MGME1, MIIP, MIS18A, MIS18BP1, MIX23, MKI67, MLKL, MMACHC, MMP12, MMP13, MMP25, MORC4, MPI, MPPED2, MRM2, MRPL12, MRPL18, MRPL45, MRPL47, MRPS2, MRPS23, MSANTD3, MSN, MT-CO1, MT-ND1, MT-ND2, MT-ND3, MT-ND4L, MT-ND5, MT-ND6, MTFP1, MTHFD1L, MYB, MYBL2, MYBPH, MYEF2, MYL7, MYO5B, NAV1, NAV3, NCAPD2, NCAPG, NCAPG2, NCAPH, NCOR2, NDC1, NDC80, NDUFAF4, NEK2, NETO2, NFE2L2, NIPSNAP3B, NKAIN1, NLRP3, NOD2, NOS2, NPM1, NPPB, NR1I4, NRG1, NRXN1, NSDHL, NSL1, NTM, NTNG2, NUBP1, NUDT15, NUDT19, NUF2, NUP37, NUSAP1, NXPE4, OAF, ODC1, OGN, OIP5, OLR1, OMD, OPTN, ORC1, OSBPL10, OSM, OSMR, OTUD7A, OXNAD1, P2RY2, P4HA3, PABPC4, PALB2, PAPSS2, PARM1, PARP14, PARP16, PARP8, PARPBP, PARVA, PBK, PBX1, PCBP3, PCLAF, PCOLCE2, PDCD1, PDE4B, PDE9A, PDLIM7, PDP2, PDPN, PDSS1, PDZRN4, PECAM1, PFKFB1, PFKFB4, PFKL, PGAP6, PGLYRP1, PGLYRP3, PGP, PHF7, PHLDB2, PHYH, PIF1, PIGQ, PIK3C2B, PITX1, PIWIL1, PKD2, PKDCC, PLA2G2D, PLA2G4B, PLA2G4E, PLA2R1, PLAU, PLAUR, PLCG2, PLEK, PLK1, PLOD2, POLQ, PORCN, POSTN, PPARG, PPARGC1B, PPEF2, PPP4R1, PRDM16, PRDX3, PRELID2, PRKCQ, PROCR, PRR11, PRSS12, PRUNE2, PSME2, PSRC1, PSTPIP1, PTAFR, PTGDR, PTGS2, PTP4A1, PTPN9, PTPRJ, PTPRZ1, PTTG1, PXDC1, QRSL1, RAB13, RAB32, RACGAP1, RAD18, RAD51, RAD51AP1, RAD54B, RAD54L, RALB, RALBP1, RAPGEF5, RASA4, RASSF10, RBL1, RBM47, RBP2, RBPJL, RCN2, RECQL4, RFC2, RFC3, RFC4, RFLNB, RGS12, RGS4, RIPK3, RNASEL, RND1, RNPEP, RPA2, RPTN, RRM2, RUNX1, RUVBL1, S100A4, S1PR3, SAMD12, SAMSN1, SASS6, SATB2, SCARB1, SCARF2, SDHB, SDK1, SEC16B, SEL1L3, SEMA4C, SEMA4D, SEPHS2, SERPINA9, SERPINB10, SERPINB9, SERPING1, SFXN1, SGCB, SGO1, SGPP2, SGSM1, SH2D3C, SH2D5, SHCBP1, SHF, SIRAL2, SKA1, SKA3, SKIL, SLC10A6, SLC11A1, SLC15A3, SLC16A1, SLC16A3, SLC1A1, SLC1A2, SLC1A5, SLC25A42, SLC26A4, SLC26A6, SLC28A3, SLC2A6, SLC2A9, SLC34A2, SLC35D1, SLC35F2, SLC37A2, SLC39A1, SLC41A2, SLC44A1, SLC4A7, SLC5A1, SLC5A9, SLC7A11, SLIT1, SLURP1, SLURP2, SMC2, SMCP, SMIM20, SMIM3, SMOX, SMPDL3B, SMTNL2, SMYD5, SNAI3, SNCG, SP140, SPAG5, SPATS2L, SPC24, SPC25, SPDL1, SPIB, SPIRE2, SPRR2B, SPRR2F, SPRR2G, SPTBN5, SQOR, SRGN, SRMS, ST3GAL1, ST3GAL2, ST6GALNAC3, ST8SIA6, STAB1, STC2, STEAP1, STEAP2, STEAP4, STIL, STING1, STN1, STOM, STRA6, STRC, SUSD1, SUV39H1, SYCE2, SYN2, SYNPO, SYT16, SYT8, TACC3, TARM1, TCAF2, TCF23, TEDC1, TEKT5, TENT5A, TGM2, TGM3, TGM5, THBD, THEM6, TICRR, TIGD2, TIMELESS, TIMP4, TINAGL1, TIPIN, TIRAP, TLL1, TLR2, TLR4, TLR6, TMEM125, TMEM150C, TMEM158, TMEM176A, TMEM176B, TMEM184C, TMEM190, TMEM69, TMIGD1, TMOD2, TMPRSS11B, TMPRSS7, TNC, TNFAIP2, TNFRSF1B, TNFRSF9, TNFSF13, TNIP3, TNNI2, TNS3, TOMM6, TOP2A, TOX2, TPM2, TPX2, TRAF1, TRAF3, TRAIP, TRIM13, TRIM8, TRIP13, TSKU, TSLP, TSPAN3, TSTD3P, TTC22, TTF2, TTLL7, TUBB3, TUBE1, TUFM, TXN, TYMS, UBE2C, UBE2T, UGDH, UGT1A5, UHRF1, ULBP1, UNC93B1, UNG, UQCRFS1, VANGL1, VDAC3, VHL, VLDLR, VMP1, VNN1, WDHD1, WDR62, WIPI1, XDH, XRCC2, XYLB, ZBP1, ZC3H12A, ZC3H12C, ZCCHC24, ZDHHC12, ZDHHC17, ZDHHC2, ZEB2, ZFPM2, ZGRF1, ZMYND15, ZNF235, ZRANB3, ZWILCH

Column: media-1.xlsx-DEGsUP-E10-AP2rep-DKOPSXAD-Unnamed_12
Caption: were much fewer than those observed in K14Cre+Tfap2afl/fl mice (Figures 4A, 4B, and S4A; **Table S1**)  Table S1:RNA-seq data of experimental mouse groups
Genes (64): AKR1B10, ANKRD37, BHLHE40, BNIP3, CAPN2, CHCHD10, CKS2, CLEC7A, CSTB, DSC2, EHF, EIF4EBP1, FABP5, FAM162A, GAPDH, GJB2, GJB6, GPX2, GSTP1, H2AC6, H2AX, HIF1A, HK2, IFITM1, IFITM3, KLK10, KRT16, KRT17, KRT6A, KRT6B, LDHA, MCUB, MKKS, NDUFC1, PGAM1, PGK1, PGM2, PHGDH, PHLDA1, PHLDA2, PKM, PPIA, PPIC, PPIF, PRELID1, PSMB10, RCC1, S100A8, S100A9, SERINC2, SHMT2, SLC25A5, SLPI, SPRR1B, SPRR2E, TGFB1, TMSB10, TPI1, TSPO, TYMP, UPP1, UQCRQ, VEGFA, VSNL1

Column: media-1.xlsx-DEGsUP-E10-AP2rep-DKOPSXAD-Unnamed_17
Caption: were much fewer than those observed in K14Cre+Tfap2afl/fl mice (Figures 4A, 4B, and S4A; **Table S1**)  Table S1:RNA-seq data of experimental mouse groups
Genes (25): ALDH1A1, CLTRN, CNTN6, CSPG5, DSC3, EMX1, FAM181A, FEZF2, FUT9, IRS4, KYNU, LHX5, LMO3, NKX2-6, NR2E1, PAX6, PLEKHA6, PLET1, PNMA2, PRMT8, RTN4RL1, SLC38A8, TBX20, TRPM3, VNN1

Column: media-1.xlsx-DEGsUP-E10-AP2rep-DKOPSXAD-Unnamed_22
Caption: were much fewer than those observed in K14Cre+Tfap2afl/fl mice (Figures 4A, 4B, and S4A; **Table S1**)  Table S1:RNA-seq data of experimental mouse groups
Genes (458): AACS, ABHD14A, ACACA, ACTB, ADAM19, ADCY8, ADGRG5, AGBL4, AIFM1, AK5, AK8, ALDH1B1, ALPK3, AMD1, ANK3, ANKRD45, ANP32E, APBB2, APLNR, APOC1, AR, ARHGAP44, ARHGEF19, ARMC3, ASIC2, ASPG, ASPSCR1, ATG5, ATP5F1A, B4GALNT1, BAP1, BARD1, BBS1, BCAP31, BCAS3, BCORL1, BEX3, BMAL2, BUB1, CABIN1, CACNA1H, CALCB, CARD11, CBX5, CCDC141, CCDC74A, CD99L2, CDCA7L, CDH20, CENPF, CEP170, CFAP57, CHRM3, CHST4, CHST5, CHST9, CHTF8, CLDN10, CLDN11, CLTRN, CLYBL, CNIH4, CNTNAP2, COG2, CRIP2, CRIPTO, CRLS1, CSRP1, CSTF2, CSTF3, CTPS1, CTSH, CXXC4, DACT2, DCAKD, DCC, DDX1, DECR1, DESI2, DHCR24, DLG1, DLGAP5, DNAAF5, DPEP3, DPY19L1, DRC8, DRD5, DTL, DUSP26, DYRK3, DYSF, E2F8, EFCAB12, EFNA3, EIF5A, ELF3, EMX2, ENAH, ENO2, ENO3, EPHA10, EPS8L1, ESRRB, EXOG, FAM171A2, FAM199X, FAM216A, FANCA, FGF13, FGF20, FGF23, FGF5, FGF9, FGFBP3, FH, FLNC, FLVCR1, FMR1, FOXC2, FOXD3, FOXH1, FOXJ1, FOXL1, FOXO6, FOXP2, G3BP2, GABBR2, GABRA4, GABRA5, GAL3ST3, GALNT11, GBX2, GCH1, GCK, GGT1, GIT1, GK, GLS2, GMPS, GNG11, GNPAT, GOLGA6L2, GPI, GPM6A, GPR20, GRB10, GUCY1A2, H2AC12, H2BC10, H2BC8, H2BW2, H4C6, HACD3, HEATR1, HEBP1, HGF, HMCN2, HMGA2, HMGCR, HMX3, HNRNPU, HOMEZ, HOXA5, HPRT1, HSPA2, HYDIN, IFT70A, INPP5J, INSM1, IPO9, ISL1, ITGA3, ITPK1, IZUMO2, JPT2, KAT6B, KAZN, KBTBD12, KCNG1, KCNH7, KDM5B, KDM5C, KIAA2012, KIF1A, KLHL12, KLHL14, KLHL2, KLHL8, KLLN, KNDC1, KRABD5, KRT18, LAD1, LAMP5, LAMTOR5, LBR, LEMD1, LHX1, LMBR1, LMO4, LOC102723475, LOXL3, LPL, LRFN5, LRG1, LRP1B, LRR1, LRRC20, LRRC4C, LRRC55, LRRTM1, LRRTM4, LRTM1, LYPLAL1, MAGI1, MAGI2, MAOA, MAP3K21, MAT1A, MCC, MECR, MEIOB, MEIS2, MEIS3, MFSD2A, MGST1, MIA2, MIF, MMADHC, MMRN2, MOSPD1, MOXD1, MPI, MPRIP, MRPL55, MRPS22, MUTYH, MVP, MYH10, MYO10, MYOM2, NARF, NAV2, NCKIPSD, NCR3LG1, NEFH, NEFL, NEFM, NEK2, NEMP1, NENF, NEO1, NFE2, NKAIN3, NLRP2, NME4, NOL4L, NOX1, NPAS1, NPR1, NR2F1, NR5A2, NRXN1, NSMCE1, NTPCR, NTRK3, NUCKS1, NUTF2, ORAI2, OSBP2, OXGR1, PABIR2, PABIR3, PACC1, PAICS, PARP1, PARVB, PAX3, PCCB, PCDHA12, PCDHB15, PCDHB5, PCDHGA10, PCDHGB7, PDE11A, PDE1A, PDE1C, PDE6G, PDE9A, PDK3, PFKFB2, PGAM2, PHF6, PIK3C2B, PIMREG, PLEKHB1, PLVAP, PNPLA4, POLD2, POLR3E, POTEF, POTEI, POU6F2, PPA2, PPIE, PPM1J, PPM1N, PPP1R17, PPP2R1B, PRDM6, PRDM8, PRKDC, PRRT3, PSEN2, PSMD6, PWWP3B, PYCR2, RADX, RARRES2, RASGRP1, RASGRP4, RASL11B, RBBP5, RBM4, RBMX, RCC2, RD3, RDH10, REM2, RGPD4, RIMS2, RIPPLY3, RNF220, RNPEP, RPGRIP1, RPL7, RPS10, RPS26, RPS29, RRP15, RUMY1, SCCPDH, SDCCAG8, SEL1L3, SEMA6A, SH3GL2, SHD, SHROOM3, SIX6, SLC16A10, SLC1A2, SLC25A53, SLC4A1AP, SLC51A, SLC8A1, SLC9A6, SLFN12, SLFN13, SLITRK2, SMARCA2, SMYD2, SNAP47, SNCA, SNCG, SNRPE, SNX1, SOHLH2, SORCS1, SOX1, SOX13, SOX21, SOX3, SPATA17, SPATA33, SPC25, SQLE, ST6GAL2, ST8SIA1, STAC, STEAP3, STRADA, SYNGR3, TACC2, TAF1A, TAF5L, TAFA4, TAGLN3, TBC1D31, TBKBP1, TCEAL5, TCF3, TEDC2, TFAP2A, TFPI2, TIMM50, TMCC2, TMEM183A, TMEM81, TMEM9, TMEM98, TMSB15B, TNIK, TPPP3, TRA2B, TRAK1, TRAP1, TRIM11, TRIM58, TRIM72, TSLIG3B, TSPYL5, TTC13, TTLL5, TUG1, TYRP1, UBE2T, UBXN1, UCP3, UGT8, UNC13B, URB2, USP18, UTP14A, UVRAG, VASH2, VAT1L, VEGFC, VGLL2, VIL1, VIPR1, VN1R1, VSTM5, WNK2, XIAP, ZC3HAV1L, ZCCHC18, ZFP3, ZIC3, ZNF135, ZNF157, ZNF281, ZNF311, ZNF317, ZNF454, ZNF562, ZNF582, ZNF667, ZNF726, ZNF732, ZNF772, ZNF790, ZNF835, ZNF850, ZNF880, ZP3, ZSCAN1, ZSCAN10, ZSCAN5A

Column: media-1.xlsx-DEGsDW-AD-PSX-3wkDKO-Unnamed_0
Caption: were much fewer than those observed in K14Cre+Tfap2afl/fl mice (Figures 4A, 4B, and S4A; **Table S1**)  Table S1:RNA-seq data of experimental mouse groups
Genes (55): ABCA5, ADRB2, AHNAK2, ARL4A, ARRDC3, BGN, BTG1, CCN1, CD55, CIRBP, CXCL14, DST, EFEMP1, EGR1, EMP1, ERRFI1, ETS2, F2RL1, FHL1, FKBP5, FOSB, FOSL1, GATA3, GDPD2, HIVEP2, IGFBP3, ITPKC, KRT15, KRT31, LMO7, MFSD2A, MT4, NR1D1, NR4A1, PDCD4, PHF20, PHYHIP, PIM1, PRNP, RORA, SCEL, SDC4, SERPINA12, SERPINB2, SERPINB7, STXBP6, TAF7, TNFAIP3, TPPP3, TSC22D3, TXNIP, VAMP2, WEE1, ZBTB10, ZFP36L2

Column: media-1.xlsx-DEGsDW-AD-PSX-3wkDKO-Unnamed_7
Caption: were much fewer than those observed in K14Cre+Tfap2afl/fl mice (Figures 4A, 4B, and S4A; **Table S1**)  Table S1:RNA-seq data of experimental mouse groups
Genes (7): ATF3, BTG2, CALD1, FOS, IL20RA, SPINK5, ZFP36

Column: media-1.xlsx-DEGsDW-AD-PSX-3wkDKO-Unnamed_13
Caption: were much fewer than those observed in K14Cre+Tfap2afl/fl mice (Figures 4A, 4B, and S4A; **Table S1**)  Table S1:RNA-seq data of experimental mouse groups
Genes (34): APCDD1, ATP2B4, BMP2, CERS6, CKB, CRY2, DCN, DGKH, FAM107B, FOXN3, GAN, GJB3, GJB5, IFRD1, IL1R2, ITPRID2, KLF6, KLF9, LDAF1, LRRFIP2, MAP2K3, MICAL2, NDEL1, NDFIP2, OLFM2, PARD6B, PER1, PTPN14, TNFRSF19, WDR47, WNT3, ZBTB16, ZBTB20, ZFAND6

Column: media-1.xlsx-DEGsDW-AD-PSX-3wkDKO-Unnamed_19
Caption: were much fewer than those observed in K14Cre+Tfap2afl/fl mice (Figures 4A, 4B, and S4A; **Table S1**)  Table S1:RNA-seq data of experimental mouse groups
Genes (305): AAMDC, ABCE1, ABCF1, ACTN4, ADORA2B, AEN, AKR1C1, ALDH3A2, ANKRD12, AREG, ARID5B, ARPC1A, ASH1L, ASPN, ASS1, ATF4, ATP1A1, ATP2B1, ATP5PO, ATRX, BAG1, BAZ1A, BCLAF1, BDKRB1, BLOC1S1, BMAL1, BOD1, BRIX1, BTG3, CALM2, CAV1, CAV2, CAVIN1, CCDC12, CCL27, CCND1, CCNL1, CD44, CDHR1, CHD1, CHMP1B, CHMP3, CHP2, CLDN1, CLDN16, CLEC2A, COL17A1, COL7A1, CREBRF, CRIP2, CSDE1, CTNNAL1, CWC25, CXCL3, CYBRD1, CYLD, CYP3A5, DAAM1, DAPP1, DDX21, DDX24, DDX3X, DDX5, DEGS1, DENND2C, DHRS3, DHX15, DHX36, DONSON, DUSP10, EDN1, EEF1A1, EIF1AX, EIF2S1, EIF3A, EIF3D, EIF3E, EIF3H, EIF3L, EIF4A2, EIF5B, ELF1, EPHA2, ESF1, EXOSC7, EXPH5, EZR, FBL, FBXL3, FBXW7, FGFR3, FUBP1, FUS, GABARAPL1, GABPB1, GADD45A, GGNBP2, GNAI1, GNL2, GNL3, GPBP1, GPNMB, GTPBP4, HAS1, HBP1, HLA-A, HLA-F, HMGA1, HMGCS1, HNRNPA1, HNRNPA2B1, HNRNPA3, HNRNPC, HNRNPH1, HNRNPH2, HNRNPH3, HNRNPK, HNRNPM, HNRNPR, HNRNPU, HOPX, INTS6, IRF1, ISOC1, ITGB1, ITPR2, IVNS1ABP, JUN, KDM6B, KLF4, KMT2A, KRT5, LAMA3, LAMB4, LGALSL, LMNA, LONRF1, LSP1, LUC7L3, MAST4, MBIP, MBNL1, MCM7, MET, MORF4L2, MRFAP1, MRPL23, MT-ATP6, MT-CO1, MT-CO3, MT-CYB, MT-ND1, MT-ND2, MT-ND3, MT-ND4, MT-ND5, MT1E, MT1X, MT2A, MYADM, MYC, MZT2B, N4BP2L2, NAA15, NAP1L1, NDUFB8, NFE2L2, NFIB, NFIX, NFKB1, NFKB2, NFKBIA, NIPAL4, NKTR, NOLC1, NOP16, NOP53, NR4A2, NSA2, NUCKS1, NUCLEOLIN, NUDC, NXF1, OSER1, PALMD, PAMR1, PANX1, PDE4B, PDLIM1, PELI1, PHLDB2, PITPNB, PLCG2, PMAIP1, PMF1, PNISR, PNN, PNO1, POSTN, PPIG, PPP2CA, PPP2R2A, PPP3CA, PRMT1, PRP4K, PRPF38B, PTBP1, PTP4A1, RASGEF1B, RBM25, RBM39, RBMX, REL, RILPL2, RIPK2, RND3, RPF2, RPL10A, RPL13, RPL13A, RPL15, RPL21, RPL23, RPL23A, RPL27, RPL27A, RPL3, RPL31, RPL36A, RPL38, RPL4, RPL41, RPL5, RPL6, RPL7, RPL9, RPLP1, RPS10, RPS11, RPS14, RPS17, RPS2, RPS20, RPS27A, RPS29, RPS3A, RPS4X, RPS5, RPS6, RPS9, RPSA, RSL1D1, RSRC2, RSRP1, RTF1, RTN4, SACK1B, SBDS, SDCBP, SEC62, SERPINB5, SF1, SF3B1, SINHCAF, SLCO3A1, SMC5, SNCA, SNRK, SNRPB, SOD1, SPARC, SPART, SRRM1, SRSF11, SRSF5, SRSF6, SRSF7, SVIP, SYNCRIP, SYNE2, SYT8, TACC2, TBC1D15, TCEAL4, TGFBI, TGIF1, TICAM1, TMEM167B, TMSB4X, TNFAIP8, TNFRSF18, TNNI2, TNS4, TOMM7, TRA2B, TSC22D1, TSPYL1, UBL3, USP12, WDR43, WLS, XRCC5, XRCC6, ZNF273, ZNF430

Column: media-1.xlsx-DEGsDW-AD-PSX-3wkDKO-Unnamed_25
Caption: were much fewer than those observed in K14Cre+Tfap2afl/fl mice (Figures 4A, 4B, and S4A; **Table S1**)  Table S1:RNA-seq data of experimental mouse groups
Genes (395): ABCA12, ABI1, ACKR3, ACTR3, ADAM17, ADNP2, AFDN, AFTPH, AGO2, AHNAK, AK6, AKAP9, AMD1, ANG, ANKRD10, ANKRD11, ANP32B, ANXA2, APP, ARF6, ARGLU1, ARHGEF12, ARID1B, ARID4B, ARPC4, ARPP19, ATG101, B2M, BACH1, BAG5, BARD1, BBX, BDP1, BIRC2, BIRC3, BLCAP, BPTF, BRD2, BRD4, C1D, CA12, CA2, CAPZA2, CAST, CCDC186, CCDC47, CCDC6, CCNI, CCSER2, CCT8, CD164, CD59, CD63, CD81, CD9, CDC42, CDK7, CEBPZ, CELF1, CHD9, CHMP2A, CHMP2B, CHMP5, CLIP1, CLK1, CLSTN1, COL16A1, COL18A1, COL6A2, COQ10B, COXFA4L2, CPEB2, CREBBP, CRIP1, CRK, CTNNB1, CXADR, CYB5R1, CYB5R3, CYTH2, DCP1A, DDB1, DDB2, DDR1, DDT, DDX17, DEK, DENND3, DENND4A, DIP2B, DKK3, DLGAP4, DLX5, DR1, DRAP1, DSC1, DSC3, DSG1, DSG3, DSP, DUSP7, DYNC1I2, DYNC1LI1, DYNLRB1, EEF2, EGLN3, EIF1, EIF2A, EIF3J, EIF4A1, EIF4B, EIF4G2, EIF5, ERF, FAM133B, FAM177A1, FAS, FBXO11, FGD6, FHL2, FNTA, FOSL2, FOXO3, FOXP1, G3BP1, GAMT, GAREM1, GLS, GNAI3, GNB1, GNB4, GNG12, GOLGA4, GOLGB1, GPATCH8, GRAMD2B, H4C3, HADHA, HAT1, HCAR2, HECA, HECTD1, HIGD1A, HIPK1, HLA-B, HLA-C, HLA-E, HNRNPD, HNRNPF, IFFO2, IFNGR1, IL18, ILF2, ILF3, INO80D, INSR, IPO7, IRF2BP2, IRF6, IRS2, ISG20, IST1, ITGA2, ITGA6, ITGAV, ITGB4, ITSN2, JAK1, JMJD1C, KCNK1, KDSR, KIF5B, KLC3, KLF10, KLF5, KMT2C, KMT2E, KPNA4, KPNB1, KRT2, KTN1, LAMTOR4, LGALS3, LIMA1, LITAF, LPP, LSM14A, LUC7L2, LY6G6C, LYPD6B, LYST, MACF1, MAL2, MAP3K2, MAP3K20, MAP4K5, MAPK1IP1L, MCL1, MDM4, MED13L, MEF2A, MGME1, MMP28, MOB2, MORF4L1, MRPS6, MSN, MT-CO2, MT-ND4L, MT-ND6, MYCBP2, MYNN, NAB1, NASP, NCKAP1, NDRG1, NDUFA11, NFAT5, NFIC, NGDN, NIFK, NINJ1, NIPBL, NONO, NOP56, NSRP1, OGA, OGT, OPTN, OSBPL8, P3H2, PAFAH1B1, PBDC1, PCBP2, PCDH7, PDLIM5, PHF3, PHIP, PICALM, PLEC, PLEK2, PLEKHA1, PLIN3, PLS3, PMEPA1, PNPLA8, PNRC1, PNRC2, PPP1CB, PPP1R12A, PPP1R13L, PPP2R5A, PPP4R2, PPRC1, PPTC7, PRRC2C, PRXL2A, PSMA2, PSMB7, PSMD7, PTP4A2, PUM1, QKI, RAB14, RAB1A, RAB21, RAB7A, RAD21, RALGDS, RAP1A, RAP1B, RAPGEFL1, RB1CC1, RBM5, RBPJ, RGS12, RHEB, RHOC, RICTOR, RIF1, RNF144B, RNF19A, RNPS1, RPL24, RRAGC, RSF1, RSL24D1, RTCB, RYBP, S100A10, SAR1A, SAT1, SCAF11, SDCBP2, SDHA, SDR16C5, SERBP1, SERINC1, SERINC3, SET, SETD2, SFPQ, SH3PXD2A, SH3RF2, SH3YL1, SKIL, SLAIN2, SLC2A1, SLC5A3, SLMAP, SLU7, SMARCC1, SMC4, SMG1, SMTN, SNAI2, SNW1, SNX9, SON, SPAG9, SPPL2A, SPSB3, SPTBN1, SREK1, SRP72, SRPK2, SRRM2, STAG2, STX11, SUN1, SYF2, TAF1D, TANC1, TAP1, TAPBP, TARDBP, TAX1BP1, TBL1XR1, TENT5B, TERF2IP, TES, THOC2, TIPARP, TLE1, TLE4, TMBIM1, TMBIM6, TMEM43, TMEM87A, TMOD3, TNFRSF12A, TNFRSF1A, TNNT1, TNRC6B, TOP1, TOPORS, TOR1AIP2, TP63, TPR, TRIP10, TRIR, TUT4, UAP1, UBA2, UBE2B, UBE2D3, UBE2G1, UBE2Z, UBE3A, UBR4, VAPA, VEZT, VKORC1, VPS51, VSIG10L2, WAC, WBP2, WNK1, YAP1, YBX3, YME1L1, YTHDC1, YTHDF2, YWHAE, YY1AP1, ZBTB21, ZBTB43, ZC3H12C, ZC3H13, ZC3H15, ZFAND5, ZNF143, ZNF217, ZNF24, ZNF644
